Paper: PMC6472835
Source: Rummagene, which extracts columns of genes from supplementary tables. Genes are given as human symbols even where the study used another organism, and not in the table's order.

Column: ppat.1007667.s016.xlsx-S7_Table-ChIP-seq_ISG_HIRA_enrichment
Caption: to host genes following IFN stimulation in both control and PML-depleted cells (Fig 6B, **S7 Table**)  HIRA ChIP-seq alignment statistic and ISG enrichment analysis.Mapped input control and HIRA ChIP-seq reads in untreated (neg.) or IFN-β treated (2000 IU/ml; Pos.) IMR-90 shCtrl and shPML cells (as indicated). Relative HIRA enrichment levels on 49 similarly sized interferon stimulated or non-interferon stimulated coding genes in mock (no treatment, [nt]) or IFN-β treated (IFNb; 2000 IU/ml) cells (as indicated).(XLSX)  Click here for additional data file
Genes (48): BAZ1A WARS1 TLR3 SAMHD1 IL15 IRF7 OAS2 OAS1 GBP2 MX1 MX2 RBCK1 GMPR KIF5C BST2 ZBTB20 RSAD2 PLSCR1 TRIM14 IFIT3 NMI OASL MYD88 PSMB9 CASP1 STX11 STAT1 IFIT5 TDRD7 TREX1 PLAAT4 GCH1 TNFSF10 MAP2 RGL1 IL15RA PDZD2 TRIM22 ISG20 TRIM21 PML IFI44L UBE2L6 RABGAP1L CCL8 MELK IFI27 ISG15

Column: ppat.1007667.s016.xlsx-S7_Table-ChIP-seq_non-ISG_HIRA_enrichment
Genes (42): ZNF486 PPARD EIF2AK2 ASB10 CRYBG2 ZFYVE16 SULT1A1 ANTXRL OR1L4 RNASE3 TMEM205 CDC14B CYP1A1 GHRL RAG1 PRR20A BCL2 SLC18A2 NDUFA2 FBRSL1 PSMD13 C2CD3 PRAMEF10 TERT ZBTB26 VARS1 VIP COQ9 H3C10 TPTE PTK2 MAZ UTS2R TOMM40L RBMX AASDHPPT CREG2 HNRNPK ZHX1 CLEC3A TAS2R31 CMTM1

Column: ppat.1007667.s015.xlsx-S6_Table-Unnamed_4
Caption: with HSV-1 (WT or ΔICP0) relative to treated or infected control cells (Fig 5H, **S6 Table**)  Relative fold ISG transcriptome changes in HFt shCtrl and shHIRA cells following IFN-β stimulation or HSV-1 infection.Relative fold ISG transcriptome [84] changes (FDR Q-value < 0.05) identified following IFN-β (IFNb; 100 IU/ml) or HSV-1 infection (WT or ΔICP0 HSV-1, annotated WT HSV1 and dICP0 HSV-1; MOI 1 PFU/cell) treatment. Conditions: shHIRA (no treatment; nt)/shCtrl (nt). shCtrl (treatment; t)/ shCtrl (nt). shHIRA (t)/shCtrl (t).(XLSX)  Click here for additional data file
Genes (76): PML EIF2AK2 IRF1 IRF9 IFI35 UBE2L6 ZNFX1 MORC3 ISG15 RIGI PARP14 N4BP1 CMTR1 PSMB8 RNF114 DNAJA1 UBA7 RICTOR OAS1 DTX3L MOV10 WARS1 EHD4 USP18 NUB1 TRIM25 HLA-B TAP2 APOL1 PSME1 XAF1 SERTAD1 CD47 CD274 TDRD7 IFIT2 NLRC5 MX1 TENT5A RBCK1 SP110 SLC25A28 NMI TRIM21 RNF213 HERC6 TNFSF10 DHX58 ZC3HAV1 IFIH1 PSME2 AZI2 PARP12 IFIT3 PARP9 ADAR PSMB9 CASP8 USP25 TLR3 RNF19B RNF31 TAP1 RFX5 PNPT1 SAT1 MYD88 ERAP1 LGALS9 RSAD2 STAT2 IL15RA TAPBPL B2M TRAFD1 TAPBP

Column: ppat.1007667.s015.xlsx-S6_Table-Unnamed_8
Genes (69): LGALS9 AZI2 IRF1 STAT2 IFI35 EHD4 HERC6 MX1 WARS1 PSME2 TENT5A SAT1 PML TRIM21 TRIM25 HLA-B USP18 RIGI PARP9 IFIH1 PSMB9 DNAJC13 ZNFX1 B2M IFIT3 PNPT1 MORC3 RBCK1 UBE2L6 TNFSF10 RSAD2 TAP2 DTX3L IL15RA TDRD7 PARP14 SP110 XAF1 CD274 NLRC5 CMTR1 PARP12 APOL1 ISG15 UBA7 ERAP1 CD47 RNF114 DHX58 PSMB8 TRAFD1 MYD88 TAPBPL CGAS SLC25A28 RICTOR N4BP1 IFIT2 TAP1 PSME1 MOV10 ADAR TLR3 SERTAD1 EIF2AK2 TAPBP OAS1 RNF213 NMI

Column: ppat.1007667.s015.xlsx-S6_Table-Unnamed_12
Genes (77): TAP1 SAT1 DHX58 CMTR1 TENT5A MORC3 ISG15 CASP8 DNAJC13 EHD4 TNFSF10 APOL1 MX1 N4BP1 PSME2 ZNFX1 ZC3HAV1 IRF1 PARP14 STAT2 ADAR OAS1 NUB1 USP18 USP25 TDRD7 RNF31 IFIT3 RNF213 CD47 IRF9 SLC25A28 UBE2L6 MYD88 TRAFD1 LGALS9 RIGI RSAD2 IL15RA RNF19B TAP2 UBA7 RICTOR XAF1 TRIM21 RNF114 PSME1 PARP12 CGAS PNPT1 TAPBPL TRIM25 HERC6 TLR3 IFIT2 ERAP1 IFIH1 RFX5 PSMA5 PML SERTAD1 NMI NLRC5 SP110 PSMB8 MOV10 EIF2AK2 WARS1 PARP9 HLA-B IFI35 DTX3L CD274 PSMB9 B2M AZI2 DNAJA1

Column: ppat.1007667.s015.xlsx-S6_Table-Unnamed_16
Genes (72): MX1 LGALS9 USP18 PNPT1 RSAD2 ZC3HAV1 TRAFD1 PSMB8 ERAP1 PSME2 TAP2 CMTR1 IFIT3 MOV10 TRIM25 PSME1 RFX5 CD274 DNAJC13 PSMA5 IL15RA SAT1 DTX3L TDRD7 XAF1 TRIM21 OAS1 SP110 CASP8 PARP12 RICTOR RIGI EIF2AK2 APOL1 MYD88 UBE2L6 NMI IFIH1 RNF114 IRF1 USP25 ZNFX1 IFI35 ISG15 NLRC5 B2M DHX58 CD47 EHD4 PARP14 ADAR TAP1 WARS1 TAPBP RBCK1 RNF213 PARP9 PML N4BP1 TNFSF10 TENT5A HERC6 SLC25A28 AZI2 STAT2 UBA7 IFIT2 HLA-B DNAJA1 TLR3 CGAS PSMB9

Column: ppat.1007667.s015.xlsx-S6_Table-Unnamed_20
Genes (79): SERTAD1 TRIM21 RNF19B NMI RNF213 SLC25A28 NLRC5 IFIT3 N4BP1 NUB1 EIF2AK2 HERC6 CD47 TLR3 PARP14 PML IFIH1 B2M SP110 UBE2L6 DTX3L IRF9 PSMB8 PSMB9 TNFSF10 IFIT2 PSME2 RIGI HLA-B CGAS AZI2 TDRD7 IL15RA ZC3HAV1 PNPT1 ERAP1 UBA7 TRIM25 MYD88 RNF31 TAP2 RFX5 ZNFX1 RICTOR SAT1 WARS1 CASP8 MX1 MORC3 USP18 ADAR CD274 TAP1 PARP9 MOV10 DNAJA1 TENT5A PSMA5 APOL1 IFI35 XAF1 RNF114 USP25 STAT2 TRAFD1 RSAD2 DHX58 PSME1 TAPBP DNAJC13 RBCK1 EHD4 LGALS9 PARP12 IRF1 OAS1 ISG15 TAPBPL CMTR1

Column: ppat.1007667.s015.xlsx-S6_Table-Unnamed_24
Genes (78): DTX3L RNF213 TRAFD1 STAT2 SLC25A28 HERC6 PARP12 CGAS IL15RA ZC3HAV1 NMI PNPT1 RNF31 PSMB9 TRIM21 TAPBPL EIF2AK2 SP110 CMTR1 RBCK1 RNF19B PARP14 DNAJC13 TAP1 RFX5 UBA7 PARP9 USP25 NLRC5 TNFSF10 CASP8 ZNFX1 ADAR IFIT3 SAT1 HLA-B USP18 OAS1 APOL1 IRF1 DNAJA1 PSME2 CD47 N4BP1 RSAD2 IRF9 TLR3 DHX58 RNF114 WARS1 AZI2 EHD4 PSME1 MOV10 ISG15 IFI35 CD274 XAF1 MX1 ERAP1 UBE2L6 TRIM25 TENT5A TAP2 TDRD7 RICTOR NUB1 B2M IFIH1 LGALS9 IFIT2 PML PSMB8 PSMA5 RIGI TAPBP MYD88 MORC3
